Paper: PMC6018169 (part 3 of 3)
Source: Rummagene, which extracts columns of genes from supplementary tables. Genes are given as human symbols even where the study used another organism, and not in the table's order.

Column: 41598_2018_27376_MOESM6_ESM.xlsx-yellow_C1_1-Unnamed_6
Caption: to oxidation-reduction processes and mechanisms of mitochondrial regulation of mRNA translation, respectively (Supplement: Dataset **5**)  Dataset 5
Genes (169): RPL29 HNRNPUL2 ZCCHC2 ANXA2 HNRNPA2B1 COX6A1 PRELID1 IPO5 IPO7 HSD17B10 DHRS7 NDUFV2 CNOT7 EMC4 B3GALNT1 PRDX4 SKAP2 CLTA GHR RHOB UBR5 PIEZO1 BCL2 SLC4A4 PEX3 PAPOLA APPBP2 GSK3B FEZ2 PDCD10 GFM1 RAB7A HOXB3 PDE3B APH1A HACL1 AKT3 PCSK5 RPL32 HOXA5 RPL19 VAT1 SOX5 MYCBP2 WASHC4 CD36 ZDHHC2 RPS15 ZEB2 ABHD5 CACNA1A CNN3 RPS2 LRRN3 YIPF5 BNIP3L MMP16 RPL22L1 RPL23A GPHN DUSP10 TFE3 EEF1A1 TPT1 SOS2 C6orf62 KLF3 RPS27 EFNA5 RPS18 PABPC1 BPTF KLF4 RABL3 RCL1 PHF2 FNDC3B TMBIM6 SNX2 S100A10 RPS25 H2BC5 BAZ2B RPN2 YWHAG VPS54 CPEB2 RTN4 CHPT1 PTEN KCNMA1 UTP18 KIF5B PLRG1 HSPD1 COMMD4 RPL24 RPL11 PNISR PUS10 VIM PICALM RPL3 KLF9 SRI ZNF423 NFIA RRAS RPL9 PLXNC1 THOC2 CHTF8 TXNL1 HOXB6 SKIC8 MYLK SSR1 RBPJ CLTC HOXC4 ALG5 NFIB DECR1 TECR PTPN12 SKIL RPL27 HEBP2 HOXB5 HOXC6 PHF10 RPS10 MBNL3 KLF7 EBF1 SERP1 TXLNG PLS3 SIX4 RALA RBBP6 RPL7 MGST1 SET DDX1 TMBIM4 RPS19 TXNDC17 GNG2 CLDN15 VPS29 RPLP0 SNX3 BTG1 LAMP2 REV3L TXN RPS4X ENPEP TWF1 EIF3E PABPC3 NSA2 SYNCRIP PRR13 UBE4A RPS29 LRP6 SNRPG

Column: 41598_2018_27376_MOESM6_ESM.xlsx-green_C1_2-Unnamed_1; 41598_2018_27376_MOESM6_ESM.xlsx-green_C1_2-Unnamed_3
Caption: to oxidation-reduction processes and mechanisms of mitochondrial regulation of mRNA translation, respectively (Supplement: Dataset **5**)  Dataset 5
Genes (125): PTGER3 AK2 HSPE1 PLOD2 PUM2 UBA52 ATP6V1A CADM1 STK16 NOVA1 DYNC1LI2 RTRAF SAT1 CSNK2A1 MIF PPIP5K1 EIF3G DDHD1 RRAS2 ZNF513 NUFIP2 VIPR1 DHX32 FLI1 ZFP36L1 USP2 INTS13 ERP44 TAX1BP1 ENO1 SLC25A6 FAU GK MRPL55 NR4A2 HEY1 RASSF5 DIPK2A RPL14 UQCRFS1 CSRP2 HINT2 GTF2A2 CEBPB SS18 GALNT13 FERMT2 TMEM147 ARSK RBMS1 NSMCE4A HIBADH DDX27 AIMP1 RPS5 FBXL4 NEMF RPS14 CAMKK1 DGKA ACAT1 NFKBIZ ZNF281 AHCYL1 ACAA2 ELL2 CAV2 TMEM33 RPL36AL PFDN5 PLXNA1 H2BC9 L2HGDH CA5B ATXN2 LIAS JUND MTCH2 UCP1 EIF3H ADCK2 H2BC3 IL15 GOSR1 EP300 LMO4 EMC3 GCAT OLA1 PDE1A LSM4 FKBP2 AARS2 EIF3D MARK1 TBC1D20 ANTXR2 MGST3 THBS1 DDRGK1 NFU1 EIF4B HSD17B8 BTF3 FZD8 ASPNAT ARHGAP20 RSF1 PDK4 MMADHC NACA MRPS17 AOX1 ATL2 FNBP1L CHMP4B RRS1 ABCB7 PTP4A2 EIF4G3 WIZ TIMM17B RPS9 TOMM20 HS3ST3B1

Column: 41598_2018_27376_MOESM6_ESM.xlsx-green_C1_2-Unnamed_6
Caption: to oxidation-reduction processes and mechanisms of mitochondrial regulation of mRNA translation, respectively (Supplement: Dataset **5**)  Dataset 5
Genes (122): SAT1 RPS9 GTF2A2 NR4A2 EIF3H CSNK2A1 MIF MRPL55 ADCK2 EIF4B NUFIP2 FERMT2 PFDN5 ANTXR2 SS18 DYNC1LI2 RPL36AL ARSK NSMCE4A DIPK2A PPIP5K1 ENO1 OLA1 EIF3D MARK1 TIMM17B ARHGAP20 HEY1 ACAT1 TMEM33 ATP6V1A GCAT ELL2 HS3ST3B1 RRAS2 RPS14 RPL14 AK2 PTGER3 RSF1 GOSR1 PDE1A CADM1 PUM2 USP2 ERP44 NFKBIZ STK16 DHX32 NACA FBXL4 JUND PLOD2 RTRAF MMADHC GK IL15 SLC25A6 CAMKK1 RBMS1 PTP4A2 CHMP4B GALNT13 EMC3 DDRGK1 ABCB7 ASPNAT FZD8 HSPE1 HSD17B8 TBC1D20 PLXNA1 DDX27 L2HGDH ACAA2 UQCRFS1 ATL2 DDHD1 NFU1 CEBPB MGST3 EP300 MRPS17 CA5B LIAS EIF3G CSRP2 HINT2 TMEM147 AHCYL1 CAV2 FNBP1L FLI1 WIZ HIBADH ATXN2 LSM4 AOX1 UCP1 RRS1 MTCH2 VIPR1 FAU DGKA PDK4 AIMP1 TAX1BP1 UBA52 NEMF NOVA1 RPS5 EIF4G3 INTS13 AARS2 ZFP36L1 LMO4 THBS1 FKBP2 ZNF281 TOMM20 BTF3 ZNF513

Column: 41598_2018_27376_MOESM6_ESM.xlsx-lightyellow_C1_3-Unnamed_1; 41598_2018_27376_MOESM6_ESM.xlsx-lightyellow_C1_3-Unnamed_3
Caption: to oxidation-reduction processes and mechanisms of mitochondrial regulation of mRNA translation, respectively (Supplement: Dataset **5**)  Dataset 5
Genes (781): MPG TDRD7 ZNF787 MDH1 PEX11G ITGAL HLA-DQB1 PPP1R16B ST6GALNAC6 CCL24 UQCR11 DNM1 HDAC6 RAPGEF2 GNG7 YBEY HOXA6 RPL28 KLK7 ACOT8 FGGY DUSP8 DPM3 TAF15 COG4 ACTN1 MAPK1 PRSS36 HOXD10 ETS2 SPOP EPOR UQCR10 DNAJB11 DHX16 RRP1B MRPL37 MCL1 SLTM SPRR1A FLRT3 HBB RPL34 ATP5F1C LAS1L BRPF1 MMP28 GOLGA2 MFF UFSP2 MNAT1 SLC25A28 ASL ABCB9 NPTX1 HOXB7 TMPRSS6 FADS3 SLC4A1 FGFR1 CABP1 ARPC5 C20orf203 MRPS28 FRY ANAPC7 ACOT11 RNF10 AP1B1 HOXD4 MED26 FOXN3 SYT17 MCEE CCNT2 ACTR8 ATP5F1B PAK4 VARS1 COX4I1 LRP1 TNPO2 UFD1 HLA-F PAPSS2 NTRK2 NDUFB8 NDUFB10 UXT CLINT1 AGBL5 NTRK3 GIT1 EZH1 ID3 CRTC1 PSMF1 TOB2 ASB1 BACE1 GTF2IRD1 SNX25 NAMPT GAS2L1 COX6B1 SRSF5 UBXN1 TAOK3 ZFYVE9 OTUD5 USP38 AVPR1B CHIC1 SLC25A1 UNC13D SLC29A2 TMED4 STC1 CCT3 NAAA DRG2 TIMM50 PARP2 CYP2D6 RPL38 LAMTOR1 TPSG1 ERCC1 H2AJ NNT THRB TSACC NSMCE2 HAGH NECTIN1 PCBP1 PSMB5 RPL36 RFX1 MAPK14 SNRPC TAGLN2 NDUFA3 PRSS22 NEDD4L MMP15 EFNB2 EIF2S3 SDHA DEDD DUSP1 SFTPC FOXO6 DCP1A PRDM12 NDEL1 DHX9 EIF2B5 PPARGC1A RCC1 TM7SF2 MED12 MRPS15 AP4B1 SLC11A1 ANAPC2 AR TOMM22 TP53BP1 ETFB NAXE NPLOC4 VDAC2 C6orf89 DNAJC7 KCNIP2 MAPKAPK3 KDM6A CYGB ATP2A2 GRK2 P2RX1 PPP1R12C DYRK1A ESR1 CTDSPL MTHFR JAK3 PSAT1 PLAAT3 UROD MYBPC3 PPP2R5E LBH SUCLG1 LMAN2 UQCRC2 CITED1 ADAMTS10 SLC27A2 PRPF38A MTAP ZNF582 PRKD3 HSPA14 CAPRIN1 CCT4 CELF4 TBKBP1 PIAS2 ATP5MG UNC5B WRAP53 CHD7 CDH24 PPP2R1B CHEK1 ACADVL IVNS1ABP GLP1R PLA2G12A GMPS PPME1 SRD5A2 USF2 HSPB1 LAMTOR2 ZNF548 KDM1A PHLDA1 BCL6 ESS2 FOXC1 DCAF11 PHETA1 YPEL3 TUT4 CAVIN1 VTI1A GADD45B FUS SYT12 MAT2A NDUFA12 RNASE3 SLC16A8 IRF2BPL SND1 SLC25A39 IDH2 PTOV1 SPTBN1 NAA38 DPEP3 NTAN1 BLOC1S1 SEZ6L2 UHMK1 CSTF2 TRMT2A SHMT2 CAMK2N1 ABCF2 MEX3A EXOC5 STAT3 UPF1 BMAL1 TMEM132A YIPF2 FUOM NDUFAF5 FLOT1 PRMT5 FBXW2 PPIF SRSF7 OSBPL1A ZFP36 HDAC8 EDNRB ALKBH7 BRF2 JAK2 PNN SNN CEP250 ATP1A1 TRNAU1AP PRSS53 CHSY3 SHMT1 MRPL54 NRG1 SMARCC2 SH3BGRL3 DDX54 AP2A1 CRCP NF2 TAGLN KDELR1 ME2 KCNN2 ARHGAP23 RPL35A HOXC8 MZF1 TRAPPC5 MBNL2 FNDC5 FHIP1B BTG3 PITPNM2 CDK7 DMAC2L BIN3 NDST1 KDM2A SORBS3 ATP2A3 EXOC7 DENND4B SNRPD2 TARBP1 LGALS1 HR DDX17 PIDD1 FMR1 FDX1 SPDEF CDK5 CSF3 PDCD6IP CHCHD10 BCAM AKR1A1 TEKTL1 POLR2F ODC1 TMEM63A PTPN2 ADRM1 TRAPPC1 PKP4 SCRN2 GCDH KARS1 BCAN CRISPLD2 CAMTA2 SOX12 TCEANC2 CLSTN1 TOE1 MRPL27 ZNRF2 ATF2 XDH FANCD2 VWF NBPF20 ZNF511 KDM6B NSF PTH1R ARL6IP4 BCL9L ATP5MC1 SNF8 INO80B CEMP1 CTBP2 FBXO9 GPBP1L1 SMG7 CLASRP GTPBP1 NR1H3 RAB1B ATF7 DMRT2 ARAF B3GNT4 COQ6 DCAF1 RAD17 NR2F1 PFDN2 PLXNA2 GRB10 TCF20 RPS21 PDE4A NDUFV1 HTRA2 CNKSR1 PLEKHH3 NOXA1 PRRC2B NRP1 ESRRA NDOR1 BPNT1 CSNK1E MRPS34 COX5A CHD3 CLK3 CASKIN2 RARA CKB DNAJC19 NDUFB9 CDKN1C ENDOG TNS2 JRK SP2 SUOX LENG8 SNRK UBE2J2 TNRC6A STOML2 SF3B2 EEF1D WNT7B LMNA PEA15 NDUFB7 PPP2R2A GLIS2 TNK2 NCOA1 RAB24 ZNF628 ATG7 TRIM3 SRCAP GPX1 GOSR2 IFT38 EPN1 PRODH2 EXOSC5 SNTA1 AVIL DOCK6 PIP4P1 NPR2 CD2BP2 NDUFS7 FKRP OVGP1 TBC1D5 ELK1 STK39 EML2 PRPF8 ZNF76 COMMD10 CCDC85B SNX22 SELPLG ATP6V1F KAZN NONO ALG3 TOMM40 CTSW SCAF1 CDC42SE2 SRL MAP1LC3A MRPS31 UQCRC1 RUNX3 HTR4 ALS2CL TALDO1 TMED10 GRIK3 PNKP RAB2A SUGP1 YIPF4 ETHE1 NDUFA6 USE1 TLE3 AIFM1 PYGO2 RNF151 TOB1 LARP1 HLA-A DNTTIP1 NIT1 CISH KANSL1 CADM3 IDH3B TUBG1 COPS6 PARL PPP2R1A PCBP4 RPLP1 CCM2 EIF3K KIF19 ARF5 MTSS1 TMEM223 FUBP1 SYCP3 WDR74 CSK NPR1 EIF5B ZNF24 GLRX TXN2 KGD4 HDAC3 PIN4 FRMD3 TAF1 LIPT1 AATF BBS5 MECOM CHMP5 CDK16 LMBRD1 ZNF579 PEX16 ATG2A ZNF827 COL13A1 SOCS7 PDHB PSME3IP1 RABEPK CHCHD2 KLC1 FTH1 PAM16 ATP5F1A ACO2 ABCB6 XRN2 SPEG TRIM27 MED25 MCF2L RHBG FASTK ASRGL1 ZNF385A CIRBP ZNF688 MRPL12 STX8 FAAP20 TBC1D17 ABCC5 NOSIP THAP7 BAHD1 CYP2W1 RPL37A SETD3 NPFF CTSG TRIM33 ZNF696 POLR2J ZDHHC5 OCIAD1 DLAT CYC1 TFDP2 ZNF593 IMP4 TAF5 EDC4 PPARGC1B FITM2 SMARCB1 PACS1 NQO1 MCTS1 M6PR SKIC2 BAG6 NDUFS3 CASR HADHA AFTPH TMEM126A SIK1 PHB1 CDK8 POLR2I DHX30 ANXA6 MRPL43 ING1 ZNF574 CAPRIN2 AMN PLCD1 UBAP2L BCAP29 CD82 IQSEC3 HAGHL EXTL3 COQ8A PDE10A SIRT2 SAP30L AXL ALDH1L1 MXI1 PCBD1 TRMT61A DENR UPB1 HUWE1 OS9 BCS1L TIA1 SPATA20 TEF MFAP2 MTUS2 KMT5C PC PDCD2L CYB5R3 DYNLT2B RLF LAMA4 DCUN1D3 DHRS3 NACC1 KRT83 NPM2 HIPK2 MYL10 NUP188 TSPYL2 NECAB3 VEGFB PIP4K2A UBE2R2 AP4M1 FTCD SNRPB ATP5PD SIPA1 PPARD BAZ2A PLOD3 PRRC2A SLC25A3 KRTCAP2 CSNK2A2 PSME3 RUFY1 RPS11 SLC25A42 ITGB4 OGT TRMT1L NIT2 CREBZF TUSC2 GET3 ALX1 ECH1 SELENBP1 NDUFA10 HLA-G RPUSD1 FIS1 AIFM2 AVPI1 NDUFB11 TCF3 SPEF1 CERS2 FLNA ARHGEF25 PRLH MAP3K10 SLC35B1 GSTT1 ETV3 CNOT3 WDR83 RBFOX2 NTNG1 BAX GIPR ATP5MC2 TJP1 FARS2 HMGA1 OSM MAP2K5 GDF11 JUNB CLPP MACO1 EMC6 UBE2A UBE2F KDM4A PNMT SLC33A1 HSPA4 EPHB4 MTFMT SMG5 ANO9 APOBEC3G NDUFS2 GOT1 AKT2 TRAPPC3 MLPH FCRLA TLK1 ELFN1 RNF181 HSPA9 CREBRF PRX ELL PPP5C MUC6 RRAGC WDR45 IDH3G AURKAIP1 TUFM COQ7 MRPL2 VDAC3 MPST PDK3 DUSP15 ATXN1L MYH14 CHRNA4 ROMO1 AUP1 NFYC ZNF205 ADRA2C VPS39 IRF9 WAPL C6orf15 NDUFB2 MBD6 MAOA RNF31 API5 CRLS1 LUC7L BLVRB SLC25A33 ARHGAP1 BABAM2 FARSB

Column: 41598_2018_27376_MOESM6_ESM.xlsx-lightyellow_C1_3-Unnamed_6
Caption: to oxidation-reduction processes and mechanisms of mitochondrial regulation of mRNA translation, respectively (Supplement: Dataset **5**)  Dataset 5
Genes (762): CHIC1 CRLS1 TUT4 RNF151 POLR2F SNN CDK16 ASRGL1 EFNB2 MTFMT NSMCE2 HSPB1 SFTPC APOBEC3G ESS2 CCDC85B DMRT2 GCDH ACADVL DENR IRF9 UBE2R2 CYGB ZNF76 PRSS53 FDX1 FMR1 NSF UNC13D ZNF696 KDM4A AIFM1 TAGLN2 HLA-DQB1 NDUFV1 CERS2 KGD4 KRT83 TAF1 RNF31 AKR1A1 TALDO1 PPP2R1B NQO1 PKP4 MTHFR PPP5C SUOX TOB1 CSNK1E MUC6 NDOR1 FRY GLRX SLC33A1 TJP1 PRRC2A SDHA NPLOC4 AUP1 ATP5MC2 LMAN2 KDM6B CCT3 JAK2 VEGFB RPL38 SLC25A28 C6orf15 ING1 CASKIN2 PRDM12 ST6GALNAC6 KDM6A ALG3 MNAT1 SNRPC TP53BP1 NIT1 PACS1 ATP5MG MYH14 PPP2R2A EXOC7 ANAPC7 PRLH TAGLN TOB2 ABCC5 NR1H3 DCAF11 MPST PRPF38A ENDOG CCM2 NTRK3 PIP4P1 TUFM WNT7B CDH24 RUNX3 BPNT1 BTG3 TRAPPC3 ESR1 PLXNA2 TOE1 HTRA2 HDAC8 SLC4A1 MRPS34 FGGY PHB1 PPARGC1A BCS1L TMEM63A TSACC ZNF787 TARBP1 SPATA20 ADAMTS10 PIAS2 GRB10 SNX22 USF2 COX5A ASB1 STX8 MRPL2 CASR PLA2G12A NTAN1 SIRT2 LMBRD1 NTRK2 MRPS31 TRMT1L AIFM2 MEX3A NAXE RABEPK EXTL3 B3GNT4 MRPL12 PDCD2L NPTX1 PEX11G PDE4A ZNF579 FUOM ADRM1 SNX25 DCAF1 POLR2I NDST1 OGT ATP1A1 GIT1 DHRS3 CHRNA4 MRPL54 AGBL5 CSK SND1 RLF STOML2 GOSR2 CYP2W1 AR DNTTIP1 ATP5MC1 CDK8 NUP188 EXOSC5 ATP5F1B WDR45 FKRP TNRC6A KAZN WRAP53 PLAAT3 MRPL27 PARP2 ETHE1 MCEE GOT1 MCL1 ATP2A3 DUSP8 RPUSD1 ACTR8 COQ7 MED25 CCNT2 DRG2 SCAF1 MACO1 ESRRA IDH3B TRIM33 PDK3 FRMD3 AVIL DUSP1 TBC1D5 PITPNM2 CRCP CHEK1 SCRN2 KARS1 VTI1A XRN2 PIP4K2A RAB24 RNASE3 RPS21 UBE2J2 PRSS36 UPF1 LBH RPLP1 MTSS1 OS9 CLSTN1 FTCD COMMD10 MRPL37 HDAC6 CLINT1 SETD3 NTNG1 ATG7 MRPL43 TMEM126A STAT3 PTH1R EDC4 DYNLT2B LMNA HDAC3 UFD1 CELF4 DNAJC7 HLA-A JUNB SLC25A39 MPG FARS2 TOMM40 SNRPB PAK4 FADS3 PCBP4 COPS6 EIF2B5 OSBPL1A ACOT8 VDAC2 BCL6 FARSB UBE2A ACTN1 NCOA1 NDUFB9 NPR2 SHMT2 TOMM22 AP1B1 TCF20 PAM16 RPL35A EIF3K PDE10A ALX1 PDHB RAD17 TBC1D17 UXT ELFN1 NDUFA3 CEMP1 MRPS15 MYBPC3 SLC25A3 SLTM CNKSR1 CITED1 NDUFB10 RPL28 NRG1 ATF7 NIT2 SLC27A2 PNN ATP2A2 NPM2 NECTIN1 ACOT11 TIA1 SRSF5 ZNF688 MFAP2 CRISPLD2 PEX16 UPB1 TEF LENG8 TMEM223 SIPA1 GAS2L1 SNRK DHX30 GOLGA2 PPARGC1B CRTC1 SKIC2 TDRD7 ZDHHC5 PFDN2 ZNF574 ITGB4 TCEANC2 PIDD1 HMGA1 MBNL2 SRCAP AP4B1 UQCR11 MAP2K5 EZH1 KRTCAP2 MAPK1 TNS2 PRSS22 IDH2 DPEP3 SMARCB1 SMG7 SAP30L PSMB5 DPM3 SPRR1A IQSEC3 BABAM2 MCF2L TNPO2 TXN2 YBEY PLCD1 CDK5 DOCK6 AVPR1B MAP1LC3A NPR1 PRX TRNAU1AP PTPN2 EIF2S3 ABCB9 CADM3 PAPSS2 BCAN HLA-F UROD NEDD4L TRMT2A COQ6 TMPRSS6 HAGH CIRBP HOXD4 NDUFAF5 SUGP1 IMP4 BCAP29 VPS39 EPOR RNF181 PRKD3 MRPS28 PDCD6IP VDAC3 SRL SNTA1 FHIP1B ODC1 SF3B2 RAB2A MBD6 SELENBP1 CABP1 ATP6V1F ADRA2C ZNF593 PHETA1 BCAM CDK7 PNMT COQ8A SYT17 TAF5 TAOK3 CAMK2N1 ETFB WAPL ZNF205 MZF1 COL13A1 LAMA4 PNKP BAG6 CTSW MAPKAPK3 TBKBP1 BLVRB FASTK DLAT CD2BP2 CYB5R3 NF2 CAPRIN1 SP2 MFF TRIM3 FBXO9 NPFF NDUFA10 CKB EMC6 PSME3 MLPH SPTBN1 MTAP ATXN1L PEA15 ZNF511 GPX1 NDUFS7 KIF19 SLC25A33 SH3BGRL3 TSPYL2 KDM1A YPEL3 ITGAL PRPF8 AP4M1 HR TLE3 ID3 C6orf89 PRODH2 ZNF24 ARHGEF25 STK39 PPP1R16B CLASRP NDUFB2 NDUFA12 ABCF2 CLPP TM7SF2 UFSP2 RRP1B RPL34 GMPS CSNK2A2 GRK2 NDUFB8 GLP1R PLOD3 KDM2A ANO9 LARP1 OTUD5 CREBZF ATP5F1A CHCHD10 BMAL1 CTBP2 AURKAIP1 HADHA STC1 IDH3G UQCR10 AVPI1 GTPBP1 ZNF582 DNAJB11 DDX17 MCTS1 VARS1 TMEM132A AKT2 ELK1 NDUFS3 EPHB4 GDF11 COX4I1 FITM2 HIPK2 THRB MDH1 GNG7 SPEG ALDH1L1 GIPR LAMTOR1 CHSY3 PARL TNK2 DMAC2L MMP15 MAPK14 MYL10 PPIF EML2 SLC35B1 PPP2R5E SORBS3 UQCRC1 TMED10 GADD45B KCNIP2 CNOT3 ARF5 SNF8 YIPF4 CHMP5 UNC5B MED26 KANSL1 POLR2J NDUFB7 LAS1L RUFY1 PC PRMT5 API5 ARHGAP1 RCC1 ZNRF2 IVNS1ABP MECOM HOXD10 UQCRC2 RHBG HSPA14 P2RX1 NDUFB11 HLA-G NAMPT USE1 FLNA HUWE1 RBFOX2 RPS11 GPBP1L1 HSPA4 SMARCC2 SUCLG1 TLK1 FUBP1 SRSF7 FBXW2 PSMF1 BCL9L NOSIP CREBRF TRMT61A RFX1 GET3 OVGP1 NNT PIN4 DEDD NACC1 PHLDA1 NAAA SLC25A1 ABCB6 WDR74 MAOA SYCP3 PCBD1 NR2F1 RAB1B ATF2 COX6B1 CCL24 SYT12 CAMTA2 LAMTOR2 ARAF MAP3K10 BAX DHX9 NONO SPEF1 PPP2R1A RPL36 VWF PYGO2 FLRT3 DCUN1D3 EDNRB INO80B CAVIN1 FIS1 CLK3 GLIS2 EXOC5 SLC11A1 FCRLA ALS2CL CCT4 PSME3IP1 RRAGC BAHD1 SPDEF FTH1 FUS DDX54 CHCHD2 HTR4 ATP5F1C HBB ASL LUC7L IRF2BPL ATG2A DUSP15 ATP5PD SOX12 JAK3 PPME1 GTF2IRD1 SLC16A8 CSF3 CEP250 FANCD2 CDKN1C TUSC2 RARA UBXN1 MXI1 TFDP2 TRIM27 OCIAD1 PLEKHH3 NRP1 NDUFA6 NECAB3 RPL37A FGFR1 DYRK1A LGALS1 XDH M6PR ECH1 HOXA6 DENND4B USP38 SELPLG CTSG AMN ALKBH7 MAT2A SLC25A42 ZNF385A CHD3 SEZ6L2 RNF10 PTOV1 FOXC1 FAAP20 NDUFS2 TRAPPC5 LRP1 CSTF2 EEF1D EIF5B HSPA9 FLOT1 MTUS2 ACO2 DHX16 H2AJ MED12 PPP1R12C BRF2 SMG5 BRPF1 FOXN3 TCF3 FNDC5 CTDSPL SPOP TMED4 KMT5C AP2A1 TPSG1 PPARD SHMT1 GRIK3 AFTPH LIPT1 KDELR1 UBAP2L LSM8 THAP7 ZFP36 UBE2F SNRPD2 IFT38 PCBP1 ZNF827 ETV3 CAPRIN2 COG4 HOXC8 DNM1 HAGHL CYP2D6 ARPC5 YIPF2 ROMO1 TUBG1 AXL TIMM50 BAZ2A BIN3 ANAPC2 TEKTL1 ELL RAPGEF2 TRAPPC1 ERCC1 CYC1 OSM KLK7 CISH EPN1 ZFYVE9 SIK1 NDEL1 UHMK1 KCNN2 CDC42SE2 SLC29A2 ME2 CHD7 NFYC WDR83 PSAT1 DNAJC19 NOXA1 ANXA6 CD82 ETS2 ZNF548 ARL6IP4

Column: 41598_2018_27376_MOESM6_ESM.xlsx-brown_C1_4-Unnamed_1; 41598_2018_27376_MOESM6_ESM.xlsx-brown_C1_4-Unnamed_3
Caption: to oxidation-reduction processes and mechanisms of mitochondrial regulation of mRNA translation, respectively (Supplement: Dataset **5**)  Dataset 5
Genes (165): TUBGCP2 HNRNPD TSEN15 SFPQ SERTAD2 SNRPA TRA2B RAI1 ILK CHTOP NAE1 SRPK2 SEC11A TM2D1 RAB6A ZMIZ1 G3BP2 EIF1 ATRAID CHIC2 PRDX1 GSPT1 PPP1R14B GADD45A GLYR1 MED7 SNRPE RHOA TP53I3 HNRNPU CREB3L1 H2AZ2 DUSP19 HNRNPAB UBE2NL COPZ2 PSMB3 TAF12 TIAL1 CWC15 AAMP UBE2K SSR3 ATXN1 GGNBP2 RBM4B PAFAH1B3 RNF103 CHST14 PPP2CA CDKN2C HMGN2 CXXC5 DNAJC8 ERLEC1 INHBC CHMP2A ZZZ3 RBM27 MORF4L2 UGCG GPX4 ARID5B CARHSP1 PSENEN LSM7 MAGED1 MEIS1 ZFP36L2 PELO PSMA5 MTMR4 GPATCH2 ZBTB47 FIP1L1 DNAJC10 ZC3H4 MYH10 REX1BD TSHZ1 CA12 NRBP1 LTBP1 CDK4 ZNRF1 RBP1 SERBP1 PRPF3 RNF7 PSAP NSD1 ANP32B PTGFRN UBA1 RC3H2 DAZAP2 ACVR1 ANKRD17 KLF12 EIF1B HSPA5 RBM39 USP9X AP2M1 SGCE ACVR2A MLLT3 HNRNPA1 ESD EIF4G1 YTHDC1 PTTG1 KRT6B CLTB MEA1 SMAD2 HDAC5 PPP1R15A PAFAH1B1 TUBB NSFL1C TAGAP RBM14 BRD9 HIPK1 ARPC2 GAMT RBMS3 PPP4R2 GALNT7 TARDBP SPTAN1 CEP85L NIPBL NCOA6 FBXO11 CSTF3 NFKBIA TRIM8 RBPMS UBE2Q1 SMARCA1 NASP VCP PPM1G STK35 ILF3 NT5DC2 CNPY3 HMGN3 CASK GSTP1 POLR2L WTAP UBL5 PUF60 POLR2G TLK2 HNRNPM TRMT5 PPP4C SOX6 RBM42 ZFPM2 MRPL52

Column: 41598_2018_27376_MOESM6_ESM.xlsx-brown_C1_4-Unnamed_6
Caption: to oxidation-reduction processes and mechanisms of mitochondrial regulation of mRNA translation, respectively (Supplement: Dataset **5**)  Dataset 5
Genes (161): CSTF3 PPP4C STK35 CDK4 USP9X RNF7 MAGED1 TIAL1 CEP85L HDAC5 NCOA6 CLTB AAMP UGCG SRPK2 EIF1B ANKRD17 MTMR4 SMARCA1 MRPL52 PSMA5 RC3H2 CXXC5 PTGFRN GPX4 HNRNPU ACVR1 HNRNPD PTTG1 REX1BD TP53I3 KLF12 BRD9 TUBGCP2 ZZZ3 RBPMS SFPQ SNRPE POLR2G UBL5 TSHZ1 RBM42 RHOA ZFPM2 RAI1 MORF4L2 GALNT7 DNAJC10 NIPBL FBXO11 MEA1 PUF60 HIPK1 AP2M1 G3BP2 CA12 RBM4B RBM27 VCP DAZAP2 CHTOP PPP2CA SNRPA NRBP1 RNF103 CHST14 ILK CREB3L1 SSR3 WTAP GADD45A ILF3 SERTAD2 PPP1R15A PSAP GSPT1 ACVR2A RAB6A HNRNPAB UBE2K ZFP36L2 NSFL1C PPM1G NASP DNAJC8 ZBTB47 TAF12 KRT6B GAMT CNPY3 COPZ2 PRDX1 LSM7 CHIC2 PPP4R2 TM2D1 ESD PAFAH1B3 MED7 GSTP1 TARDBP DUSP19 NT5DC2 HMGN3 TRA2B POLR2L TSEN15 SEC11A CARHSP1 CDKN2C MYH10 TAGAP EIF4G1 TRIM8 YTHDC1 ARPC2 RBM39 ANP32B TRMT5 RBP1 ZC3H4 MLLT3 ATRAID TUBB LTBP1 ATXN1 H2AZ2 EIF1 ERLEC1 PRPF3 RBM14 TLK2 HMGN2 PPP1R14B SMAD2 GPATCH2 MEIS1 UBA1 NSD1 NFKBIA NAE1 CASK HSPA5 PAFAH1B1 UBE2Q1 INHBC PSENEN SERBP1 GLYR1 RBMS3 ARID5B SGCE ZNRF1 SPTAN1 ZMIZ1 FIP1L1 CHMP2A HNRNPA1 SOX6 PELO HNRNPM

Column: 41598_2018_27376_MOESM6_ESM.xlsx-red_C1_5-Unnamed_1; 41598_2018_27376_MOESM6_ESM.xlsx-red_C1_5-Unnamed_3
Caption: to oxidation-reduction processes and mechanisms of mitochondrial regulation of mRNA translation, respectively (Supplement: Dataset **5**)  Dataset 5
Genes (91): PI4KB CDK13 CRELD1 MBD5 EFNB1 BBS2 PRDM4 GTF2H4 NPAS3 CDC42EP3 PDLIM4 RRAD TBC1D19 TFAM AURKB MYL4 ELOB PINK1 EIF6 NUP58 TAB2 NBEA POLR1H FIGN UTY RCOR3 DNPEP XAB2 COA8 USP11 DHPS MBNL1 MED6 PEBP1 NANS GLI3 FZR1 SUPT6H DNAJC14 PTCRA ITPA RFX3 KRT10 PRDX5 PDIK1L TOR1AIP2 ZNF148 RTF1 SYS1 ZFHX3 MIER3 PBX1 PGM5 IKZF4 DCAF7 MIX23 TNIK PHC3 FGL2 UBE2B CUX1 ARHGEF2 SEMA6D ATXN7 FOXP2 SNCG CDK17 ECE1 CCS PAM PTPRD EMC9 PLN KCTD1 CHN1 BCL2L1 CASZ1 ATRX ADAMTS19 SSR2 CRIP2 RELN SNCA DCBLD2 MSANTD3 ZNF629 UTP23 RSBN1 RHOJ FGD2 PSMD2

Column: 41598_2018_27376_MOESM6_ESM.xlsx-red_C1_5-Unnamed_6
Caption: to oxidation-reduction processes and mechanisms of mitochondrial regulation of mRNA translation, respectively (Supplement: Dataset **5**)  Dataset 5
Genes (90): BBS2 PRDM4 SYS1 PHC3 MYL4 ZNF629 USP11 IKZF4 UTY TNIK RFX3 DHPS FIGN SUPT6H XAB2 POLR1H PINK1 NPAS3 PTPRD ATRX PSMD2 MIER3 PRDX5 PDIK1L ELOB DNPEP DCBLD2 CRELD1 ARHGEF2 TFAM TAB2 FOXP2 CDC42EP3 TOR1AIP2 CRIP2 NANS MED6 EIF6 CCS CDK13 SNCA MSANTD3 SSR2 ZFHX3 SNCG ECE1 MIX23 FGD2 KCTD1 CASZ1 FGL2 DCAF7 RCOR3 ITPA CDK17 RTF1 EFNB1 CHN1 PGM5 ADAMTS19 CUX1 EMC9 RELN UBE2B MBD5 PI4KB ZNF148 MBNL1 BCL2L1 KRT10 SEMA6D GLI3 RHOJ PEBP1 TBC1D19 PTCRA NUP58 GTF2H4 AURKB ATXN7 DNAJC14 RSBN1 NBEA PAM RRAD UTP23 PDLIM4 PLN PBX1 FZR1

Column: 41598_2018_27376_MOESM6_ESM.xlsx-blue_C1_6-Unnamed_1; 41598_2018_27376_MOESM6_ESM.xlsx-blue_C1_6-Unnamed_3
Caption: to oxidation-reduction processes and mechanisms of mitochondrial regulation of mRNA translation, respectively (Supplement: Dataset **5**)  Dataset 5
Genes (349): MDH2 KAT6A NCOA2 MYH6 KRAS FITM1 IL23A PET100 ACTC1 UQCRB DNMT3A LMOD2 UBE2G1 RUNX1T1 VDAC1 ATP5F1D TRIM63 COPS3 KMT5B RAB40B EIF1AD FOXJ3 MACF1 ELK3 PGK1 ADK YWHAH SORBS2 ANK1 TPGS2 RBFOX1 GNB1L MSRB3 TPM1 ACTN2 IDE EGR3 CSDE1 CFL2 QKI NAA60 ACVR2B VLDLR FLNC KCNH2 EPC1 PHPT1 PRAMEF10 RNF216 PGAM2 TUBB3 MYH7 SOCS2 CTNNBL1 MEF2A TCEA3 ACVR1B FEM1C ZNF362 PTBP2 PLPP3 SAMD4A HACD1 FXYD1 MPPED2 THRAP3 PPP1R12A SEMA7A AHSA1 NAV2 HDAC9 CHD6 PPP3CB CKM SH3PXD2A SMARCD3 TNRC6B PPM1E NR3C2 IRF2BP2 NAA35 JPH1 GPBP1 TCF21 BACH2 KCMF1 NCAPH2 SLMAP ADD1 COCH FOLR1 ARL3 HIPK3 PPP1CB GRB14 TUBA4A DCTN3 SH3GLB2 PRKACA SSPN LZIC RETREG1 SLC8A1 BCL11A PSMC3 WWP1 PPP1R9A CRYAB PABPC4 PROX1 CISD1 NCOR2 PUM1 RBM24 RPGRIP1 UBE2C VPS28 BEX3 ITGB1 SLC25A11 SFRP1 SCAF4 EPS15L1 ERI3 MAX FKBP3 PDLIM5 SSBP2 MARK3 TPPP3 LNPEP NACAD SAP18 SENP5 TRPS1 KLHDC2 CNOT4 TUBB4B KLHL24 ZNF32 RAB30 FASN RYBP TACC2 MAP7D1 MAPK6 SELENOW ARK2C ELOVL5 MED13L FBXW11 UGP2 DCUN1D1 FH ELOC ENAH SLAIN2 DTNA IGF2BP2 NUP37 NDUFS1 ITGB1BP2 EPC2 CRYBG2 CAMK2B DNAJB4 DSTN SOX4 ARID1A KAT7 FXR2 FMN2 CHD4 SP4 CAP2 SLC25A4 BMP7 MAP3K1 TIMM23 STRA6 ILF2 ATP5MC3 PCGF5 PDE3A LCOR DLGAP4 PAIP2 RICTOR MRTFB KAT6B DESI2 ESRRG RBX1 CTNNA3 HSPB2 ZNF226 FAF1 POLR3K EEF1A2 NR1D2 SRF PRKACB ASF1A CUL5 RASSF6 GKAP1 MITF USP34 GJA1 PPTC7 TIMM8B CAMTA1 RGMA MORF4L1 FKBP4 HLA-DPA1 TFRC IGF1R ZBED5 ANK3 CDH2 TTN CITED2 SRSF3 USP13 NEO1 PFN2 DMD MAPT ARHGAP35 VEGFA NENF VCL MEIS2 ADRB1 PSME4 ARHGAP44 NRM CNKSR2 CPEB3 UBR3 PCMT1 CUEDC2 SDHB UBR1 MYOZ2 MALSU1 STRN SLC25A29 MYCN GAD1 AP1S2 USP15 DMAP1 TNNI3 RNF19B SMTN PDE4D CTCF NIBAN2 VAPA ATP5MK ENO3 SH3KBP1 NMRK2 ARHGAP21 TCAP ST6GALNAC4 PPP1R1A DPF2 CUL3 SPAG7 ZBTB20 ARIH1 THTPA DAG1 GAPDH FBLIM1 PTGDS ATP5F1E MYL2 PHLDB3 NECAB2 ASH1L LAMA2 ATP1B1 SETBP1 CELF1 MEF2D GFM2 ZXDC FGF13 DAB2IP PSMC5 POLE4 RBM15 SCAF8 HRC MMP2 GNG5 CKMT2 IBSP OBSL1 MSI2 NAA30 PPP1CC HDGF PPP1CA SMARCA2 TEAD1 PRMT1 GLS ING4 IMPDH2 UBE2M SDHC LRRFIP1 ARID2 NDUFS6 HHATL TRIP12 HNF1A ZBTB4 PCDH7 EPS8 DYRK2 STXBP2 TNPO3 MOSPD1 KCNJ4 GPC4 NLK ZNF532 FBXW7 COX5B MEF2C TNNC1 SMYD1 TNNT2 NEBL TSG101 KLHDC3 PPP6R3 CAMK2D USP47 ZSWIM6 CNOT9 SOBP FOXO3

Column: 41598_2018_27376_MOESM6_ESM.xlsx-blue_C1_6-Unnamed_6
Caption: to oxidation-reduction processes and mechanisms of mitochondrial regulation of mRNA translation, respectively (Supplement: Dataset **5**)  Dataset 5
Genes (343): SLC25A4 EPC1 ITGB1BP2 NEBL PRKACB ADRB1 PFN2 ARID1A PPP6R3 CRYAB QKI TRIM63 BMP7 NAV2 SMTN MEF2D NACAD SCAF8 RBFOX1 ANK3 SORBS2 PTBP2 DNAJB4 IMPDH2 VAPA UBR1 FKBP3 ATP5F1E HSPB2 PPP1R1A MORF4L1 PRMT1 FEM1C ZBED5 HACD1 SETBP1 IBSP STXBP2 TTN SENP5 ENAH PPTC7 MAPK6 TSG101 AHSA1 CPEB3 TNNC1 UBE2G1 LNPEP DMAP1 EPC2 ILF2 MITF ATP5F1D MEF2A NCOR2 DESI2 LRRFIP1 CNOT9 MPPED2 TCAP MAPT DSTN CHD4 FLNC IL23A HLA-DPA1 ARL3 MYL2 GJA1 STRN THTPA UQCRB MEF2C SDHC CKM PRKACA ARK2C DCTN3 USP34 SOBP KCNJ4 OBSL1 PAIP2 ARHGAP35 PSMC3 DAG1 PPP1R9A SDHB ELK3 NENF PHLDB3 TNNI3 NLK TEAD1 UBR3 ACVR1B HNF1A RBX1 ACTN2 FASN SP4 NCAPH2 CISD1 PGK1 PPM1E SOCS2 NUP37 CHD6 TRIP12 ZNF532 CUL3 PCDH7 EPS15L1 RICTOR RPGRIP1 MYH6 TUBB4B PABPC4 RNF19B THRAP3 ING4 FKBP4 HDAC9 NR3C2 CSDE1 KAT6A EPS8 PGAM2 VCL NR1D2 FMN2 MOSPD1 DPF2 NDUFS1 DNMT3A ZNF226 VDAC1 TNPO3 RBM15 FXR2 MAX SMARCA2 ZSWIM6 CITED2 USP13 DMD ACVR2B PSMC5 ESRRG PPP3CB ZXDC SLMAP YWHAH ST6GALNAC4 SELENOW SRF PCGF5 PDLIM5 CUEDC2 PTGDS PPP1R12A ADK SSBP2 USP15 FOLR1 KCNH2 USP47 NAA35 HDGF KAT7 PPP1CA PUM1 FOXO3 MARK3 RNF216 BCL11A ARIH1 KCMF1 ATP1B1 RBM24 MYH7 CAMK2D MMP2 BEX3 NIBAN2 TCF21 GPC4 LAMA2 RASSF6 DCUN1D1 VLDLR TFRC ATP5MK MDH2 SLAIN2 ARID2 PCMT1 NAA60 KMT5B IGF2BP2 CDH2 KLHL24 KLHDC2 ERI3 SMYD1 DLGAP4 LMOD2 MYOZ2 CUL5 MAP3K1 NMRK2 VEGFA ASF1A PHPT1 GPBP1 RAB30 SCAF4 ITGB1 SOX4 NCOA2 WWP1 VPS28 UBE2C PSME4 CTNNBL1 MED13L ELOC TACC2 MYCN RUNX1T1 JPH1 BACH2 NAA30 MSRB3 EEF1A2 SH3PXD2A ENO3 MRTFB FBXW11 PET100 TCEA3 TPM1 STRA6 ZBTB4 ELOVL5 NRM SMARCD3 SRSF3 GAD1 GLS LCOR KLHDC3 MAP7D1 PRAMEF10 FGF13 EGR3 SLC8A1 MACF1 CRYBG2 UGP2 CNOT4 ANK1 FITM1 ASH1L RYBP CNKSR2 MALSU1 ARHGAP44 FOXJ3 SLC25A29 PDE4D TIMM8B GFM2 FBXW7 FAF1 CELF1 CAMTA1 ACTC1 NEO1 HIPK3 GAPDH DYRK2 KRAS IDE TNNT2 NECAB2 IGF1R SH3GLB2 SEMA7A ZNF362 HRC HHATL CTNNA3 FH TUBA4A TRPS1 AP1S2 CAP2 RGMA TNRC6B DAB2IP GKAP1 TPPP3 TPGS2 SFRP1 CFL2 COX5B RAB40B SAP18 PLPP3 PPP1CC COCH ADD1 MEIS2 PROX1 UBE2M KAT6B ATP5MC3 PDE3A CAMK2B POLE4 SLC25A11 ARHGAP21 ZBTB20 CKMT2 SSPN FBLIM1 IRF2BP2 PPP1CB GNG5 MSI2 GNB1L NDUFS6 EIF1AD COPS3 RETREG1 SPAG7 ZNF32 LZIC GRB14 CTCF SH3KBP1

Column: 41598_2018_27376_MOESM6_ESM.xlsx-pink_C1_7-Unnamed_1; 41598_2018_27376_MOESM6_ESM.xlsx-pink_C1_7-Unnamed_3
Caption: to oxidation-reduction processes and mechanisms of mitochondrial regulation of mRNA translation, respectively (Supplement: Dataset **5**)  Dataset 5
Genes (41): CCT6A ELP3 RNF13 CDC14B ATF6B G2E3 GM2A KPNA3 DOC2B UBE2D2 HNRNPH1 IGFBP5 EIF4E2 SREK1 NEK1 TGFB2 TOP2A NRIP1 CLCF1 PGRMC1 GNAS ACLY COL2A1 ACSM3 CALU RPS16 PSMC6 DAP3 PSMA7 GET4 TKT H2AC25 GABRR2 HNRNPR RNF168 BMP2 RBM5 ZIC1 KCNH1 CDK14 CHAF1A

Column: 41598_2018_27376_MOESM6_ESM.xlsx-pink_C1_7-Unnamed_6
Caption: to oxidation-reduction processes and mechanisms of mitochondrial regulation of mRNA translation, respectively (Supplement: Dataset **5**)  Dataset 5
Genes (40): H2AC25 CHAF1A DAP3 ACLY NEK1 TGFB2 ELP3 BMP2 KCNH1 GM2A GET4 NRIP1 TKT ZIC1 COL2A1 PSMA7 CCT6A CLCF1 PGRMC1 RNF168 ACSM3 PSMC6 RBM5 HNRNPH1 GABRR2 ATF6B KPNA3 CALU RNF13 G2E3 GNAS RPS16 CDK14 SREK1 IGFBP5 UBE2D2 HNRNPR EIF4E2 TOP2A CDC14B

Column: 41598_2018_27376_MOESM6_ESM.xlsx-greenyellow_C1_8-Unnamed_1; 41598_2018_27376_MOESM6_ESM.xlsx-greenyellow_C1_8-Unnamed_3; 41598_2018_27376_MOESM6_ESM.xlsx-greenyellow_C1_8-Unnamed_6
Caption: to oxidation-reduction processes and mechanisms of mitochondrial regulation of mRNA translation, respectively (Supplement: Dataset **5**)  Dataset 5
Genes (34): MACROH2A1 PSMD8 PDE4DIP FILIP1L CAPZA2 SON RPS6KA3 NFATC3 EIF2S2 ZCRB1 MYOZ1 STAG2 KPNA4 STRN3 TPM4 ACTA1 RBM26 TNNC2 PRKG1 ATP2B1 SHQ1 ALDOA RAB10 MED21 PDLIM7 YWHAE SNX4 PPP6C ADSL EIF4G2 HPN RNF139 FOS RAD23B

Column: 41598_2018_27376_MOESM6_ESM.xlsx-purple_C1_9-Unnamed_1; 41598_2018_27376_MOESM6_ESM.xlsx-purple_C1_9-Unnamed_3; 41598_2018_27376_MOESM6_ESM.xlsx-purple_C1_9-Unnamed_6
Caption: to oxidation-reduction processes and mechanisms of mitochondrial regulation of mRNA translation, respectively (Supplement: Dataset **5**)  Dataset 5
Genes (65): ZFR ZFX ZRANB2 SRRM2 CHD9 UBN1 WNK1 GALNT1 ARID1B SMURF2 N4BP1 BCLAF1 CDC27 HSP90AA1 CLIC4 WASL BRD2 HECTD1 PURA RDH10 XPNPEP1 RSRC1 PRPF40A CSNK1A1 SEC63 COPS2 MED14 CACYBP IL6ST PPP2CB U2SURP EPRS1 ZNF800 PHF21A YY1 PDIA3 TIMP3 SF3B1 PIK3CA NSD3 WASF2 PARD3 NUCKS1 CDC42BPA PNPLA8 HSP90AB1 MTF2 NAA15 CCND2 NKTR ZNF638 CPD BRD4 CPEB4 ZC3H15 TBL1XR1 UBC SMC3 DNAJC1 GLUL HMGB1 SRRM1 CBX5 RAD21 CGGBP1

Column: 41598_2018_27376_MOESM6_ESM.xlsx-black_C1_10-Unnamed_1; 41598_2018_27376_MOESM6_ESM.xlsx-black_C1_10-Unnamed_3
Caption: to oxidation-reduction processes and mechanisms of mitochondrial regulation of mRNA translation, respectively (Supplement: Dataset **5**)  Dataset 5
Genes (63): CLCN5 APP CCDC80 WAC FBN1 S100A4 FOSL2 UBQLN1 NRN1 YWHAZ GNAQ TMEFF2 UBE2N KIF2A GPM6A MFAP5 NR3C1 VASH2 COL1A1 CACUL1 TCF7L2 KLHL20 RASA1 CDH11 MARCKS TIMP1 ID4 TUBA1A DHX15 FNDC3A SMOC1 SERPINF1 RAP2C COL1A2 ADGRL2 PTN HOXA3 THBS3 LPL RAP1B CSNK1G3 FYN BECN1 COL5A2 WT1 TIMP2 ACTR3 DCN FN1 MAF MTREX PTX3 FRMD4B DBN1 TAF3 PSMD10 PDGFRA XPO1 GSN SPATS2L SDC2 JAZF1 CNOT1

Column: 41598_2018_27376_MOESM6_ESM.xlsx-black_C1_10-Unnamed_6
Caption: to oxidation-reduction processes and mechanisms of mitochondrial regulation of mRNA translation, respectively (Supplement: Dataset **5**)  Dataset 5
Genes (63): RAP1B MAF COL1A2 THBS3 ID4 TIMP1 CLCN5 SPATS2L SERPINF1 NR3C1 HOXA3 TUBA1A ACTR3 FRMD4B TAF3 BECN1 GSN SMOC1 NRN1 PDGFRA ADGRL2 MTREX KIF2A PTN UBQLN1 DCN MFAP5 FN1 SEPTIN7 RAP2C SDC2 VASH2 CNOT1 FOSL2 GNAQ PTX3 RASA1 CSNK1G3 XPO1 CCDC80 APP TCF7L2 FBN1 UBE2N LPL WAC YWHAZ DHX15 WT1 FYN JAZF1 COL5A2 FNDC3A GPM6A CDH11 KLHL20 TIMP2 PSMD10 S100A4 COL1A1 CACUL1 TMEFF2 DBN1

Column: 41598_2018_27376_MOESM6_ESM.xlsx-magenta_C1_11-Unnamed_1; 41598_2018_27376_MOESM6_ESM.xlsx-magenta_C1_11-Unnamed_3
Caption: to oxidation-reduction processes and mechanisms of mitochondrial regulation of mRNA translation, respectively (Supplement: Dataset **5**)  Dataset 5
Genes (69): AKIRIN2 MBD2 THRSP RAB5C WSB1 PFN1 COPB1 CDC42 ARF4 SKP1 ITCH ARPC3 CAND1 DR1 NAV3 ACTG1 LAMC1 COL3A1 RWDD1 CBX4 PSMA3 SPCS3 HIF1A HNRNPUL1 GDE1 ELOVL6 PGD ARPC4 CFL1 DPM1 DDOST DGAT2 ZNF706 TCF12 MID1IP1 FKBP1A METAP2 VCAN ZNF503 BHLHE41 PPIA MKLN1 SEC22B SCD EIF5A H2AZ1 MTDH TSC22D1 WDR26 TSKS POLR2E ITM2B RHEB ZNF207 AP2S1 PSMA1 BZW1 PJA1 DPP4 XYLT1 NAP1L1 PON2 DNAJA1 SFN LASP1 TMSB4X ANKRD13C SEC61G PSMD14

Column: 41598_2018_27376_MOESM6_ESM.xlsx-magenta_C1_11-Unnamed_6
Caption: to oxidation-reduction processes and mechanisms of mitochondrial regulation of mRNA translation, respectively (Supplement: Dataset **5**)  Dataset 5
Genes (67): RHEB H2AZ1 FKBP1A ITM2B MTDH WSB1 BZW1 METAP2 TMSB4X COL3A1 LAMC1 SPCS3 ARPC4 MBD2 MID1IP1 XYLT1 RWDD1 PSMA3 ANKRD13C CBX4 ZNF503 SEC61G SCD TCF12 PJA1 VCAN DPM1 PPIA THRSP BHLHE41 CFL1 EIF5A DPP4 AP2S1 TSC22D1 SKP1 TSKS DNAJA1 PFN1 AKIRIN2 GDE1 LASP1 ZNF706 ELOVL6 ARF4 WDR26 ITCH PON2 POLR2E RAB5C SFN COPB1 DR1 HIF1A HNRNPUL1 NAV3 NAP1L1 DDOST PGD PSMD14 CDC42 CAND1 ZNF207 ARPC3 DGAT2 ACTG1 MKLN1
